Gene lists read by software from the paper's tables and supplementary files (Rummagene). Names were converted to human gene symbols, whatever the organism studied; row order is not kept.

Genes (76): ABCF3, ADAMTS2, ADAMTS20, AFG3L2, ALOX15B, ANKRD16, ANTXR1, ASPA, ATAD3C, ATP2C2, BBX, CACNA1B, CACNA2D1, CAPN1, CHRNB3, CIT, COASY, COL17A1, COL28A1, COPS3, CRYBB3, CUL7, DDX60, DNA2, DNAJC11, DYSF, GEM, GEMIN5, GPR61, JAG1, KCNC3, KIF19, KIF25, KLC2, KRT33B, KRT72, LPGAT1, LRP12, LRRC17, LRRC46, MYH6, MYO16, MYO1C, NEU1, NMNAT1, NR5A2, OBSCN, OR6V1, PCNT, PDE4DIP, PLA2G12A, POTEE, PPL, PYGL, RAD54L, RNF220, SCN3A, SLC18A1, SLC22A9, SLC29A2, SLC5A8, SLC9A9, SNTB1, SOX5, SPATA24, SPATA25, SYNJ2, TCF7, TCF7L2, TNFRSF13B, TRPV2, TTLL9, UGT2A1, UNC13D, ZNF200, ZNF69
Column: 41598_2022_25664_MOESM3_ESM.xlsx-Supplementary_Table_01-Gene_name
Caption: Among **1**  Supplementary Information 3

Genes (35): ABCF3, ALOX15B, ANTXR1, CACNA1B, CACNA2D1, CAPN1, CRYBB3, CUL7, DDX60, DNA2, GEM, GEMIN5, GPR61, JAG1, KCNC3, KLC2, KRT72, LRRC17, LRRC46, NEU1, NR5A2, OBSCN, OR6V1, PCNT, PLA2G12A, PYGL, SCN3A, SLC9A9, SPATA24, SPATA25, TCF7L2, TTLL9, UGT2A1, UNC13D, ZNF200
Column: 41598_2022_25664_MOESM3_ESM.xlsx-Supplementary_Table_01a-Gene_name
Caption: Among **1**  Supplementary Information 3

Genes (15): BBX, COL17A1, COL28A1, DYSF, GEM, GEMIN5, KRT33B, MYH6, OBSCN, PCNT, SCN3A, SLC18A1, SLC5A8, SNTB1, SOX5
Column: 41598_2022_25664_MOESM3_ESM.xlsx-Supplementary_Table_02-Gene_refGene
Caption: Among **1**  Supplementary Information 3

Genes (10): ABCD1, ADAMTS20, CAPN11, CTBP2, DEFB108B, NCF1, POTEE, RYR1, SLC9B1, SYNJ2
Column: 41598_2022_25664_MOESM3_ESM.xlsx-Supplementary_Table_05-Gene
Caption: Among **1**  Supplementary Information 3

Genes (139): ABCG8, ADIPOR2, AKAP11, ANGPTL5, ANK3, ANKRD39, APC, ASAP3, ATP2B2, ATP9A, BLTP1, BRPF1, C2CD3, C8orf48, CABIN1, CACNA1G, CCAR1, CEP295, CHD1L, CHD8, CHRNB2, CLSTN2, COG5, COL4A3, CTNNA2, CTSV, CUL1, CUX1, CYGB, CYP2A13, DCUN1D4, DEDD2, DMPK, DNAH14, DNAH9, DNAJC6, DOP1A, DPP3, FAT2, FBXO41, FREM2, GALNT9, GPRIN1, GRIA3, GRIN2A, HECTD4, HENMT1, HERC1, HIVEP3, HRG, HSPB9, HYDIN, INO80, KAT5, KIF2A, KLF4, KMT2C, LHX9, LILRB3, MACF1, MAP4, MAU2, MGAT5B, MIA3, MKI67, MRC2, MTCL2, MUC5B, MYH7B, MYO10, NALCN, NEB, NISCH, NLRC4, NRG1, NRXN3, NUP160, NWD1, OBSCN, OLIG2, PCDH15, PCDHA10, PCDHA8, PCDHA9, PCDHGA8, PNLIP, POC1A, PRKCH, PRKCZ, PROC, PRODH, PRUNE2, PSEN1, RAPGEF2, RB1CC1, RIMS1, SAP130, SCARA3, SCN10A, SCUBE1, SEC23IP, SETD1A, SETX, SFTPA1, SHANK1, SLC5A10, SMARCC2, SP4, SPACDR, SPRY2, STARD13, SV2B, SYNE1, SYTL3, TAF13, TIAM1, TLN2, TLR5, TMEM38B, TNC, TNRC18, TOPAZ1, TOX, TRIO, TRIP11, TSPOAP1, TTBK2, TTN, TUBA4A, UBAP2L, VMAC, XDH, XKR6, XPO4, XPO7, ZBTB24, ZMYM2, ZNF506, ZNF516
Column: 41598_2022_25664_MOESM3_ESM.xlsx-Supplementary_Table_07-Gene
Caption: Among **1**  Supplementary Information 3

Genes (20): ADAMTS2, AFG3L2, ANTXR1, ASPA, CACNA1B, CAPN1, CIT, COASY, CUL7, DNA2, GEMIN5, JAG1, KCNC3, KLC2, NEU1, NMNAT1, PCNT, SCN3A, SLC9A9, SOX5
Column: 41598_2022_Article_25664.nxml--Gene
Caption: were private to one among the 14 pedigrees. Only the variant at the position chr5:154**2**  Variants segregating within families with SMI in genes implicated in Mendelian syndromesAFG3L2ASPACACNA1BCAPN1JAG1NMNAT1GEMIN5PCNTCITDNA2SCN3ASOX5ANTXR1COASYSLC9A9NEU1KLC2ADAMTS2CUL7KCNC3

Paper: PMC9729597
